Paper: PMC6172486
Source: Rummagene, which extracts columns of genes from supplementary tables. Genes are given as human symbols even where the study used another organism, and not in the table's order.

Column: mmc2.xlsx-invasive_signature-Symbol
Caption: identified (Q = 0), separating the core and invasive cells in (Figure 5 and **Sup. Table 2**)  Sup. Table 2“Invasive signature”. Selected genes with significant higher relative expression in the invasive cells compared to the stationary cells in the graft core
Genes (89): ACOT7, ASF1B, ASPM, AURKA, AURKB, BIRC5, CCN2, CCNA2, CCNB2, CCND1, CD276, CDC20, CDC45, CDC7, CDCA5, CDKN3, CDT1, CENPA, CENPE, CENPF, CENPK, CENPM, CENPN, CENPU, CENPW, CEP55, CHEK1, CKAP2L, CPNE4, DDIAS, DLGAP5, E2F2, ECT2, FANCD2, FEN1, FOXM1, GINS2, HJURP, HMGB2, ID1, KIF14, KIF20A, KIFC1, KNTC1, LGI2, LMNB1, LMNB2, MAD2L1, MCM10, MCM2, MCM3, MCM4, MCM5, MCM6, MCM7, MELK, NACC2, NCAPG, NUSAP1, OIP5, PBK, PCLAF, PCNA, PIMREG, PLK4, POC1A, POLA2, PRC1, PTTG1, RAD51AP1, RNASEH2A, RRM2, SACK1D, SDC1, SPC24, SPP1, TACC3, TIMELESS, TK1, TMT1B, TNFRSF12A, TPX2, TRIP13, TUBB, TYMS, UBE2C, UHRF1, ZWILCH, ZWINT

Column: mmc1.xlsx-core_signature-SYMBOL
Caption: genes (Q = 0), clearly separating the core and invasive cells (Figure 5 and **Sup. Table 1**)  Sup. Table 1“Core signature”. Selected genes with significant higher relative expression in the stationary graft core cells compared to the invasive cells
Genes (71): AGT, ALDOC, ANGPTL4, ANOS1, APOE, AQP4, ATP1B2, BBOX1, BHLHE40, BNIP3, CD9, CEBPD, CSPG5, DDIT4, DHRS3, DIPK1C, EEPD1, FAM107A, FOS, FRZB, GATM, H1-0, H2BC5, HEPACAM, HES4, HES5, HILPDA, IGSF3, LIPG, LRRC1, LYN, MST1, MT1A, MT1E, MT1F, MT1X, MT3, NCALD, NDRG1, NDRG2, NMB, NRN1, OLFM1, PFKFB4, PFKP, PLAAT4, PLP1, PLPP3, PPP1R3C, PTPRD, PTPRF, RAB6B, RGMA, RGS11, SCARB1, SLC16A3, SLC2A1, SLC2A3, SLN, SPOCK2, STC2, TF, TFPI, TNFRSF25, TPPP3, TRIM2, TTYH1, TXNIP, VCAM1, VEGFA, ZNF395
